Paper: PMC5633656
Gene lists read by software from the paper's tables and supplementary files (Rummagene). Names were converted to human gene symbols, whatever the organism studied; row order is not kept.

Column: onc2017175a.nxml--Human_orthologue
Caption: RasV12 and RNAis for most of the documented genes involved in autophagy in Drosophila (**Table 1**)  Autophagy-related genes in Drosophila and their corresponding human orthologuesULK1, ULK2ATG101ATG13RB1CC1BECN1ATG14PIK3R4PIK3C3WIPI2ATG9A, ATG9BATG2A, ATG2BATG3ATG4A, ATG4BATG4CATG7GABARAPMAP1LC3C, MAP1LC3B2ATG10ATG12ATG5ATG16L1, ATG16L2STX17VAMP7, VAMP8SNAP29VAMP1, VAMP2, VAMP3
Genes (17): ATG10, ATG101, ATG12, ATG13, ATG14, ATG3, ATG4C, ATG5, ATG7, BECN1, GABARAP, PIK3C3, PIK3R4, RB1CC1, SNAP29, STX17, WIPI2
